Paper: PMC8605359
Source: Rummagene, which extracts columns of genes from supplementary tables. Genes are given as human symbols even where the study used another organism, and not in the table's order.

Column: mmc2.xlsx-Supp_table_2-Supplementary_table_2_DEG_between_lung_cancer_cells_vs_normal_lung_epithelial_cells
Genes (1574): ABCA13, ABCA3, ABCA5, ABCC3, ABHD2, ABHD5, ACADM, ACSL5, ACSS2, ACTB, ACTR2, ACYP1, ADAM9, ADAMTS1, ADGB, ADGRF5, ADH5, ADI1, ADK, AFF4, AGBL2, AGER, AGPAT2, AGR2, AGRN, AHCYL2, AHR, AHSA1, AIDA, AK2, AK7, AK9, AKAP1, AKAP13, AKAP14, AKAP6, AKAP9, AKR1C1, ALDH1A1, ALDH3A1, ALDH3B1, ALMS1, ALOX15, ALPL, AMIGO2, ANAPC16, ANAPC5, ANKMY1, ANKRD26, ANKRD36C, ANKRD37, ANKRD42, ANKRD44, ANKRD66, ANKUB1, ANTKMT, ANXA1, ANXA2, APH1A, APLP2, APOBEC4, APOO, APPL2, AQP1, AQP3, AQP4, AQP5, ARC, AREG, ARF1, ARHGAP18, ARHGDIB, ARHGEF12, ARHGEF2, ARID1A, ARID4A, ARIH1, ARL13B, ARL3, ARL4A, ARLN, ARMC2, ARMC3, ARRDC3, ARSL, ASH1L, ASPH, ATAD3C, ATF3, ATF7IP2, ATP11A, ATP13A4, ATP1A1, ATP5F1A, ATP5IF1, ATP5MF, ATP6V0A1, ATP6V0E1, ATP6V1D, ATRX, ATXN7L3B, AZIN1, B2M, B3GNT5, B9D1, B9D2, BANF1, BASP1, BBIP1, BBOF1, BCAM, BCAS3, BCAT1, BCO2, BDH1, BEX2, BEX3, BFAR, BHLHE40, BLOC1S1, BLVRA, BMP2, BMP3, BMPR1B, BORCS7, BPIFB1, BRAF, BRD2, BSDC1, BST2, BTG3, BUD31, C10orf67, C10orf95, C11orf16, C11orf97, C12orf75, C16orf89, C1QBP, C1orf116, C1orf198, C1orf87, C20orf96, C21orf58, C22orf15, C2orf81, C4BPA, C5orf15, C6, C6orf118, C6orf62, C7orf57, C8orf82, C9orf72, CABCOCO1, CADM1, CALCOCO2, CALM1, CALM2, CALR, CAMK1D, CAMK2D, CAMTA1, CANX, CAP1, CAPG, CAPN2, CAPN8, CAPS, CAPS2, CAPSL, CARS1, CASP8, CATIP, CATSPERD, CAV1, CBX4, CBY1, CC2D2A, CCDC146, CCDC157, CCDC17, CCDC170, CCDC180, CCDC181, CCDC187, CCDC190, CCDC191, CCDC24, CCDC30, CCDC33, CCDC34, CCDC40, CCDC47, CCDC6, CCDC60, CCDC66, CCDC69, CCDC74A, CCDC74B, CCDC78, CCDC80, CCDC88C, CCN1, CCN2, CCND1, CCND3, CCNL2, CCNO, CCP110, CCPG1, CCSER2, CD151, CD164, CD164L2, CD44, CD46, CD47, CD55, CD59, CD63, CD74, CD81, CD83, CD9, CDC14A, CDC16, CDC42, CDC42BPA, CDC42EP1, CDC50A, CDH1, CDHR3, CDHR4, CDKL2, CDKN2A, CDS1, CEACAM5, CEACAM6, CEBPD, CENPL, CENPM, CENPX, CEP126, CEP290, CEP83, CEP97, CERS2, CES1, CES4A, CETN2, CFAP100, CFAP107, CFAP119, CFAP126, CFAP144, CFAP157, CFAP184, CFAP20, CFAP206, CFAP210, CFAP221, CFAP251, CFAP263, CFAP276, CFAP298, CFAP299, CFAP300, CFAP36, CFAP43, CFAP44, CFAP45, CFAP46, CFAP47, CFAP52, CFAP53, CFAP54, CFAP57, CFAP58, CFAP65, CFAP69, CFAP70, CFAP73, CFAP74, CFAP77, CFAP90, CFAP91, CFAP95, CFAP96, CFDP1, CFH, CFLAR, CGNL1, CHCHD6, CHD2, CHMP2A, CHP1, CHST6, CHST9, CIB1, CIBAR2, CIMAP1B, CIMAP3, CIMIP1, CIMIP2B, CIMIP6, CIRBP, CIRSR, CIT, CITED2, CITED4, CKAP4, CKB, CLDN8, CLIC1, CLIC2, CLIC5, CLMN, CLPTM1L, CLTA, CLTC, CLU, CLXN, CMPK1, CMTM6, CNDP2, CNKSR3, CNTRL, COL18A1, COL1A1, COL4A3, COL4A4, COMMD6, COMT, COPRS, COPS6, COQ4, COX14, COX6B1, COX6C, CP, CPB2, CPLANE1, CPM, CRABP2, CRACDL, CREB3L1, CREB3L2, CRIP2, CRLF1, CROCC, CRTAP, CRYZ, CSPP1, CTDSP2, CTNNAL1, CTNNBIP1, CTSA, CTSB, CTSD, CTSE, CTSH, CTSS, CTSZ, CTTN, CTXN1, CXCL1, CXCL17, CXCL2, CXCL8, CYB5A, CYB5D1, CYBA, CYBRD1, CYP1B1, CYP4B1, CYP4X1, CYRIB, CYSTM1, DAB2, DALRD3, DAP, DAPK1, DAW1, DCAF12, DCDC1, DCDC2B, DCTN3, DDIT4, DEGS2, DENND6B, DGAT1, DGCR2, DGKD, DGKH, DHRS7, DHRS9, DLC1, DLEC1, DLL4, DMAC1, DMD, DMKN, DNAAF1, DNAAF11, DNAAF3, DNAAF4, DNAAF6, DNAAF8, DNAH10, DNAH11, DNAH12, DNAH2, DNAH3, DNAH5, DNAH6, DNAH7, DNAH9, DNAI1, DNAI2, DNAI3, DNAI4, DNAI7, DNAJA4, DNAJB13, DNAJB4, DNAL1, DNALI1, DNPH1, DOC2A, DPCD, DPP4, DPP7, DPY19L1, DPY30, DPYSL2, DRAM1, DRAM2, DRC1, DRC10, DRC11, DRC12, DRC2, DRC3, DRC4, DRC7, DRC8, DRC9, DSG2, DSP, DTHD1, DUSP1, DUSP14, DUSP18, DUSP4, DUSP6, DVL1, DYDC2, DYNC2H1, DYNC2I1, DYNC2LI1, DYNLL1, DYNLRB2, DYNLT1, DYNLT2B, DYNLT4, DYNLT5, DZANK1, DZIP1L, DZIP3, ECHDC1, ECI2, ECRG4, ECT2L, EDEM1, EEA1, EEF1D, EFCAB10, EFCAB12, EFCAB14, EFEMP1, EFHB, EFHC1, EFHC2, EFHD2, EFNA1, EFR3A, EGFR, EGR1, EHD2, EHF, EID1, EIF1B, EIF3E, EIF3H, EIF3I, EIF3K, EIF4E, EIF4G1, EIF4G2, ELF3, ELF5, ELOA, ELOVL1, EML4, EMP1, ENC1, ENDOG, ENKD1, ENKUR, ENO1, ENY2, EPB41, EPB41L5, EPCAM, EPHA2, EPHX1, EPPIN, EPS8, ERAP2, ERBB3, ERBIN, ERGIC1, ERGIC3, ERICH3, ERICH5, ERRFI1, ETV1, EXPH5, FABP4, FABP5, FABP6, FAF2, FAIM, FAM107B, FAM120A, FAM13A, FAM161A, FAM174A, FAM216B, FAM227A, FAM229B, FAM3B, FAM3C, FAM81B, FANK1, FBP1, FBXO15, FBXO36, FBXW11, FBXW9, FCGR2A, FCHO2, FDXR, FGD4, FGD6, FGF14, FGFR3, FHAD1, FILIP1, FILIP1L, FIS1, FLACC1, FLNA, FMO2, FN1, FNBP1L, FNDC3B, FNIP2, FOS, FOSB, FOXA1, FOXA2, FOXC1, FOXJ1, FOXQ1, FRMD4B, FRMPD2, FSD1L, FTL, FTO, FUCA1, FURIN, FUS, FUZ, FXYD1, FXYD3, FXYD5, FYB2, GABARAPL2, GADD45GIP1, GALE, GALNT10, GAPDH, GAS2L2, GBP1, GCLC, GCLM, GEM, GET1, GFUS, GGCX, GGT5, GGTLC1, GJA1, GLCCI1, GLIPR2, GLO1, GLRX3, GLS, GLT8D1, GNB1, GNPTAB, GON7, GORASP2, GPAA1, GPR160, GPR162, GPRC5A, GPRC5C, GPSM3, GRIN3B, GRINA, GRN, GSPT1, GSTA1, GSTA2, GSTK1, GSTP1, GUCY1A1, GUSB, H2AJ, H2AZ1, HACD4, HAGHL, HAS3, HBEGF, HCFC1R1, HEXIM1, HHLA2, HIF1A, HIP1, HIPK1, HLA-A, HLA-DMA, HLA-DPA1, HLA-DPB1, HLA-DQA1, HLA-DQB1, HLA-DRB1, HLA-DRB5, HMGB1, HMGB2, HMGN3, HMGN5, HNRNPF, HNRNPH1, HNRNPU, HOATZ, HOOK3, HOPX, HOXD1, HP1BP3, HPGD, HS3ST1, HS3ST6, HSBP1, HSD17B6, HSP90AA1, HSPA1A, HSPA1B, HSPA5, HSPA6, HSPA8, HSPB1, HSPBP1, HSPG2, HSPH1, HYDIN, ICA1L, ICAM1, ICAM4, ID1, IDS, IER3, IER5, IFI27, IFI44L, IFI6, IFITM2, IFITM3, IFNGR2, IFT172, IFT22, IFT25, IFT27, IFT38, IFT43, IFT46, IFT54, IFT56, IFT57, IFT74, IFT81, IFT88, IFTAP, IGF2BP2, IGF2R, IGFBP2, IGFBP4, IGFBP5, IGFBP7, IK, IL20RA, IL32, IL6R, IL6ST, INHBB, INPPL1, INTS6, INTU, IPO7, IPO9, IQCE, IQCK, IQGAP1, IQGAP2, IQUB, IRF1, IRF2BP2, IRX2, IRX3, ISG15, ITGB6, ITGB8, ITM2B, ITPR3, IYD, JMJD1C, JOSD2, JPT1, JUN, JUNB, JUP, KCNJ15, KCNK5, KCNQ3, KCNRG, KCTD12, KDELR2, KIAA0319L, KIAA2012, KIF13A, KIF16B, KIF19, KIF1B, KIF21A, KIF27, KIF2A, KIF3A, KIF6, KIF9, KLF5, KLHDC9, KLK11, KNDC1, KPNA3, KPNA6, KRT15, KRT7, KRT8, KTN1, LACTB2, LAD1, LAMB2, LAMTOR4, LAPTM4B, LASP1, LBH, LCA5, LCA5L, LCN2, LDAF1, LDHA, LDHB, LDLRAD1, LGALS3, LGALS3BP, LGALS4, LGMN, LGR4, LIAT1, LIPH, LKAAEAR1, LMNA, LMO3, LMO4, LPAR3, LPCAT1, LPIN2, LPP, LRATD2, LRIG1, LRP11, LRRC10B, LRRC23, LRRC34, LRRC4, LRRC46, LRRC49, LRRC61, LRRC71, LRRC73, LRRIQ1, LRRK2, LRTOMT, LRWD1, LTA4H, LTBP3, LXN, LY6E, LYPLA1, LYPLA2, LZTFL1, MACC1, MACF1, MACROD2, MAF1, MAFB, MAFF, MAGI3, MAGT1, MAL2, MALL, MAOA, MAP1A, MAP1B, MAP1LC3A, MAP2, MAP3K19, MAP6, MAP9, MAPK10, MAPK13, MAPK15, MAPRE3, MARCKS, MARCKSL1, MAST4, MB, MBIP, MBNL1, MCL1, MDH1B, MDK, MDM2, MED13, MEF2C, MEGF6, MEGF9, MEIS2, MESP1, MET, METAP2, METRN, METTL27, MFGE8, MFHAS1, MGAT4B, MGLL, MGP, MICAL2, MICOS13, MIER1, MKLN1, MLF1, MLLT1, MLPH, MMP15, MMP7, MNS1, MOK, MORF4L2, MORN1, MORN2, MORN3, MORN5, MPDZ, MPST, MPZL2, MROH1, MROH6, MRPL14, MRPL40, MRPL43, MRPL57, MRPS31, MS4A15, MS4A8, MSH3, MSLN, MSN, MT-ND1, MT-ND4, MT1E, MTDH, MTHFR, MTUS1, MUC1, MUC15, MUC16, MUC21, MUC4, MVP, MX1, MX2, MXRA8, MYB, MYCBP, MYH9, MYL12B, MYLIP, MYO1B, MYO6, MYO9A, MYOF, NABP1, NADK, NANS, NAPRT, NAPSA, NARS1, NAT1, NAT14, NBEA, NCOA2, NCOA7, NDRG1, NDUFA3, NDUFA5, NDUFAB1, NDUFAF3, NDUFB7, NDUFB8, NDUFB9, NDUFV2, NEDD9, NEK1, NEK10, NEK11, NEK5, NELFE, NELL1, NEU1, NFKBIA, NFKBIZ, NFYC, NHERF1, NHLRC4, NHSL3, NIBAN2, NINJ1, NKX2-1, NLRP1, NME5, NME7, NPC2, NPHP1, NR0B2, NR4A1, NRGN, NRP1, NSUN7, NT5E, NUCB2, NUDC, NUDT14, NUFIP2, NWD1, OAT, OCEL1, OCIAD2, OCLN, ODAD1, ODAD2, ODAD3, ODAD4, ODF2L, OMG, ORAI2, ORMDL3, OSBPL6, OSBPL9, OSCP1, OSMR, OXR1, P3H2, P4HA2, P4HB, P4HTM, PABPC1, PACRG, PACSIN2, PAG1, PALMD, PAM, PAPSS1, PAPSS2, PARM1, PARP10, PARP14, PATJ, PAX9, PBXIP1, PCM1, PCMTD1, PCSK1N, PCYT2, PDCD4, PDE4DIP, PDIA3, PDIA4, PDK4, PDLIM3, PDLIM4, PDS5A, PDZK1IP1, PEF1, PELI1, PER2, PERP, PFDN5, PFN2, PGGHG, PGM2L1, PGRMC1, PHC2, PHF20L1, PHKB, PHLDA1, PHLDA2, PHLDA3, PHPT1, PHTF1, PIERCE1, PIGR, PIH1D2, PIK3R3, PIN1, PITX1, PJA2, PKIB, PKIG, PKM, PLA2G1B, PLAC8, PLCG2, PLD3, PLEC, PLEKHA5, PLEKHB1, PLEKHG7, PLEKHS1, PLK3, PLPP2, PLPP3, PLPPR3, PLS3, PLXND1, PMEPA1, PMF1, POLR2I, POLR2K, POLR2L, POMP, PON2, PON3, POU2AF1, PPCS, PPIA, PPIB, PPIL6, PPM1N, PPOX, PPP1R14B, PPP1R14C, PPP1R15A, PPP1R42, PPP1R7, PPP2R5A, PPT1, PRDX5, PRDX6, PRKAB1, PRKAR1A, PRKCI, PRKCZ, PROM1, PROS1, PRR15, PRR29, PRRC2C, PRSS12, PRSS23, PRSS8, PSCA, PSENEN, PSIP1, PSMB2, PTGER4, PTGES3, PTK2, PTK7, PTP4A1, PTP4A2, PTPN1, PTPN12, PTPN13, PTPRE, PTPRN2, PTPRT, PTRH1, PTTG1IP, PUF60, PUM1, PYGB, QPRT, QSOX1, RAB25, RAB27A, RAB27B, RAB2A, RAB31, RAB34, RAB36, RAB5B, RABAC1, RABL2A, RABL2B, RACK1, RAD21, RAI14, RAMP1, RAP1GAP, RAPH1, RARRES1, RASD1, RASEF, RASGRF1, RASSF7, RASSF9, RBBP4, RBKS, RBM3, RBMS2, RBPMS, RCAN1, RCAN3, RCC1, RDH10, REC8, RETREG1, RFTN1, RFX2, RFX3, RGCC, RGS16, RGS2, RGS22, RHOB, RHOBTB2, RHOBTB3, RHPN2, RIBC1, RIBC2, RIIAD1, RIPOR2, RNASE1, RND1, RND3, RNF130, RNF145, RNF181, RNF19A, RNF213, ROPN1L, ROS1, RP1, RPA3, RPGR, RPGRIP1L, RPL13A, RPL21, RPL22, RPL26, RPL30, RPL37, RPL39, RPL5, RPL8, RPP38, RPS18, RPS20, RPS21, RPS29, RPS6KA2, RPS6KA3, RPS7, RPSA, RRAGA, RRBP1, RRM2B, RSPH1, RSPH14, RSPH3, RSPH4A, RSPH9, RUVBL1, RUVBL2, S100A10, S100A11, S100A13, S100A14, S100A16, S100A6, S100P, SAA1, SACK1H, SAMHD1, SANBR, SAP18, SAP30, SARAF, SAT2, SAXO2, SAXO4, SAXO6, SCAND1, SCARB2, SCCPDH, SCD, SCGB1A1, SCGB2A1, SCGB3A1, SCGB3A2, SCP2, SCPEP1, SCTR, SDC1, SDC4, SDCBP, SDF4, SEC14L1, SEC14L3, SEC31A, SEC61A1, SEL1L3, SELENOM, SEM1, SEMA3C, SEMA4A, SERINC1, SERINC2, SERINC5, SERP1, SERPINA1, SERPINB1, SERPINB6, SERPINF1, SERPINH1, SERTAD1, SESN3, SFN, SFTA2, SFTPA1, SFTPA2, SFTPB, SFTPC, SGK1, SH3BGRL, SH3RF1, SHARPIN, SIPA1, SIX1, SLC12A2, SLC16A4, SLC16A7, SLC22A3, SLC22A31, SLC22A4, SLC25A44, SLC27A2, SLC27A3, SLC34A2, SLC39A4, SLC39A8, SLC43A3, SLC44A4, SLC4A2, SLC50A1, SLC52A2, SLC5A3, SLC7A2, SLC9A1, SLFN13, SLITRK6, SLPI, SMC4, SMDT1, SMIM19, SMPD2, SMPDL3B, SMYD2, SNTN, SNX25, SNX30, SNX7, SOD2, SORBS1, SOX2, SOX4, SPA17, SPACA9, SPAG1, SPAG16, SPAG17, SPAG6, SPAG7, SPAG8, SPAG9, SPATA17, SPATA18, SPATA33, SPATA4, SPATA6, SPCS1, SPEF1, SPEF2, SPG21, SPINK1, SPINT1, SPINT2, SPMIP6, SPRED1, SPRY1, SPRY4, SQLE, SQSTM1, SRD5A3, SRGAP1, SRGAP3, SRI, SRSF11, SRSF7, SSB, SSBP4, SSR2, SSR3, ST3GAL5, STEAP4, STIM2, STK3, STK33, STK39, STMND1, STOM, STOML3, STOX1, STRBP, STX2, STXBP1, SUGT1, SUMO3, SURF4, SUSD2, SVIL, SWAP70, SYNGR2, SYPL1, SYTL3, SZRD1, TACC1, TACSTD2, TAGLN2, TANC2, TAOK3, TAPBP, TAPT1, TAX1BP1, TBCA, TBCB, TCEA1, TCEA3, TCEAL9, TCF4, TCIM, TCTN1, TECR, TEKT1, TEKT2, TEKT4, TENT5A, TEX9, TFCP2L1, TFF3, TFPI, TGFBI, TGFBR2, TGM2, THOC2, TIMP1, TIPARP, TIPE1, TJP3, TKT, TM4SF1, TM9SF3, TMBIM1, TMC6, TMED9, TMEM107, TMEM123, TMEM125, TMEM14B, TMEM150A, TMEM154, TMEM163, TMEM167A, TMEM190, TMEM212, TMEM231, TMEM232, TMEM245, TMEM43, TMEM50A, TMEM63B, TMEM67, TMEM87A, TMF1, TMPRSS2, TMSB10, TMSB4X, TMT1A, TNFAIP3, TNFRSF12A, TNFRSF19, TNFSF10, TNFSF15, TNRC18, TOGARAM1, TOGARAM2, TOP1, TOR1AIP2, TP53I11, TP73, TPD52, TPM1, TPM3, TPPP3, TRAM1, TRIB1, TRIM38, TRIP13, TRIR, TRNAU1AP, TSC22D1, TSC22D3, TSGA10, TSNAXIP1, TSPAN1, TSPAN19, TSPAN4, TSPAN5, TSPAN6, TSPAN8, TSTD1, TTC21A, TTC29, TTC32, TTC39C, TTLL10, TTLL7, TTLL9, TUBA1A, TUBA1C, TUBA4A, TUBA4B, TUBB, TUBB4B, TUBGCP2, TUFM, TUSC3, TXN, TXNDC11, TXNDC17, TXNIP, UACA, UBAC1, UBE2G2, UBE2W, UBL3, UBL5, UBXN10, UBXN11, UCP2, UFC1, ULK4, UNC13B, UNC93B1, UPF3A, UPP1, UQCR11, UQCRH, USP13, USP2, USP48, UTRN, UXT, VAMP5, VCF2, VDAC2, VDAC3, VEPH1, VEZT, VKORC1L1, VMP1, VPS28, VPS35, VSTM2L, VWA1, VWA3A, VWA3B, WDR13, WDR19, WDR38, WDR49, WDR54, WDR93, WFDC2, WFDC6, WIPI1, WNK1, WSB1, WWC3, WWP1, XIAP, XRCC6, YAP1, YARS1, YBX3, YPEL3, YTHDF2, YWHAE, YWHAZ, ZBBX, ZBTB10, ZBTB20, ZC2HC1A, ZDHHC1, ZDHHC9, ZFP36L1, ZKSCAN1, ZMYND10, ZNF273, ZNF281, ZNF322, ZNF385B, ZNF428, ZNF440, ZNF487, ZNF688, ZSCAN18, ZSCAN31, ZYG11B

Column: mmc2.xlsx-Supp_table_3-Supplementary_table_3_DEG_between_CD84_CD11b_vs_CD84-CD11b_myeloid_cells_in_tumor_tissue
Genes (92): A2M, ALDH2, ALOX5AP, C1QC, C1orf162, C3AR1, CCL18, CCL2, CCL3, CCL3L1, CCL4, CCL4L2, CCL8, CD300LF, CD52, CD84, CES1, CLEC12A, CSTA, CTSB, CTSZ, CXCL1, DAB2, F13A1, FAM89A, FBP1, FCER1G, FCGR2B, FOLR2, FPR3, FUCA1, GCA, GLIPR2, GPD1, GPNMB, GSTO1, HLA-DMB, IER3, IGFBP2, INHBA, LGMN, LHFPL2, LILRB5, LST1, LTA4H, LYZ, MAFB, MARCKS, MARCO, MCEMP1, MNDA, MS4A4A, MS4A6A, NPC2, NPL, NRP2, OLR1, OSCAR, PLA2G7, PLAU, PLD3, PLTP, PPARG, PRDM1, PYCARD, RARRES1, RASSF4, RETN, RGS1, RNASE1, RNASE6, S100A12, S100A4, S100A8, S100A9, SCGB3A1, SDS, SELENOP, SERPINA1, SGK1, SLC11A1, SLC40A1, SPI1, STXBP2, THBS1, TIMP1, TMEM176A, TMEM176B, TNFSF13B, TREM1, TSPO, TYROBP

Column: mmc2.xlsx-Supp_table_4-Supplementary_table_4_DEG_between_CD84_CD11b_vs_CD84-CD11b_myeloid_cells_in_normal_lung_tissue
Genes (123): A2M, AGRP, ALDH2, ALOX5AP, AQP9, BCL2A1, BST1, C1QB, C1QC, C1orf162, C3AR1, CCL18, CCL2, CCL3, CCL4, CCL4L2, CCL8, CD14, CD300LF, CD52, CD63, CD74, CD84, CES1, CFP, CHI3L1, CHIT1, CLEC12A, CPE, CPM, CREG1, CSF1R, CSTA, CTSB, CTSK, CTSS, CTSZ, CXCL1, DAB2, F13A1, FABP4, FAM89A, FCGR2A, FCGR2B, FCN1, FGR, FOLR2, FPR2, FPR3, FUCA1, GBP1, GPD1, GPNMB, GPR183, GPR34, HLA-DMA, HLA-DMB, HLA-DPA1, HLA-DPB1, HLA-DQA1, HLA-DQB1, HLA-DRA, IGFBP2, IL1A, IL1RN, ISG15, JAML, LGMN, LHFPL2, LILRB5, LIPA, LST1, LTA4H, LYZ, MARCKS, MCEMP1, MNDA, MS4A4A, MS4A6A, NCF2, NPC2, NPL, NRP2, OASL, OSCAR, OTUD1, PLA2G7, PLAC8, PLAU, PLD3, PLTP, PRDM1, PYCARD, RBP7, RETN, RGS1, RNASE1, RNASE6, S100A4, S100A8, S100A9, SDC2, SDS, SELENOP, SERPINA1, SGK1, SLC11A1, SLC40A1, SNX10, SPI1, STAB1, STXBP2, TGM2, THBS1, TIMP1, TMEM176A, TMEM176B, TNFAIP6, TREM1, TREM2, TSPO, TYROBP, UPP1

Column: mmc2.xlsx-Supp_table_5-Supplementary_table_5_DEG_between_cancer-associated_fibroblasts_vs_the_rest_of_fibroblasts
Genes (399): ABCA1, ABCA6, ABCA8, ABCG1, ABI3BP, ACKR3, ACTA2, ACTG2, ACVRL1, ADAMTS8, ADAMTS9, ADAMTSL4, ADGRF5, ADGRG6, ADH1B, ADM, AKR1B1, AKR1C2, AKR1C3, ALDH1A1, ALDH1A2, ALDH2, ALOX5AP, ANGPT2, AOX1, APOD, APOE, AQP1, ARHGAP29, ARRDC4, ASPN, ATP1A2, ATP6V1F, BASP1, BCL2A1, BGN, BICC1, BIRC3, BMP5, BST1, C16orf89, C1QB, C1QTNF3, C1R, C1S, C3, C7, CADM1, CADM3, CALD1, CAMK2N1, CAPG, CAV1, CAV2, CAVIN1, CCBE1, CCDC102B, CCDC80, CCDC88A, CCL20, CCL4L2, CCL5, CCL8, CCN1, CCN5, CCND1, CD14, CD248, CD34, CDC42EP5, CDH11, CDH13, CENPW, CES1, CFD, CFH, CHN1, CHRDL1, CILP, CIMAP1B, CKB, CLIC3, CLU, CNN1, CNTFR, COL10A1, COL14A1, COL1A2, COL4A1, COL4A2, COL6A1, COL6A2, COL6A3, COL6A6, COLEC12, CORO1C, COX4I2, COXFA4L2, CPE, CPM, CPVL, CREB3L1, CREG1, CRIM1, CRIP2, CRYAB, CSRP2, CST3, CSTB, CTNNAL1, CTSH, CTSK, CTSL, CX3CL1, CXCL12, CXCL14, CYP27A1, CYP3A5, CYP4B1, DCN, DES, DKK3, DPT, DRAM1, DUSP6, DYNC2H1, EBF1, ECRG4, EDIL3, EFEMP1, EGFL6, EGR1, ELF3, EMP1, ENAH, EPAS1, EPHA3, EPHX1, ERG, ERRFI1, ESAM, ETV1, F10, F2R, F3, FAM107A, FAP, FBLN1, FBLN2, FBLN5, FBN1, FCGRT, FGF7, FGFBP2, FHL5, FIBIN, FILIP1L, FLRT2, FMO3, FOXF1, FRZB, FSCN1, FSTL1, FSTL3, FTL, FXYD1, G0S2, GALNT15, GAS1, GDF10, GJA4, GLRX, GNLY, GPC3, GPNMB, GPX3, GRP, GSN, GSTM5, GSTO1, GUCY1A2, GZMB, GZMH, H1-2, HAS1, HEG1, HES4, HEXB, HIGD1B, HLA-DMB, HLA-DPA1, HLA-DRB1, HSD11B1, HSPB6, HSPB8, HTRA3, ID4, IER3, IFIT1, IFIT3, IGFBP2, IGFBP3, IGFBP4, IGFBP5, IGFBP6, IGFBP7, IL1B, IL1R1, IL6, INMT, INSIG1, ISLR, ITGA1, ITGA8, ITIH5, ITM2A, KCNK3, KCTD12, KIF21A, KLF5, LAMC3, LAPTM4B, LAPTM5, LEPR, LGALS3, LHFPL2, LIFR, LMOD1, LPL, LRP1, LRRC32, LRRK2, LSAMP, LTBP4, LTC4S, LUM, LURAP1L, MAFB, MAMDC2, MAOA, MAP1B, MBIP, MCAM, METRN, MFAP2, MFAP4, MFAP5, MFGE8, MGST1, MME, MMP2, MOXD1, MRC1, MRPS31, MXRA8, MYC, MYH10, MYH11, MYL9, MYLK, MYO1B, MYOC, MYOCD, NBL1, NCOA7, NES, NEXN, NPC2, NPDC1, NPY1R, NR2F2, NRGN, NTNG1, NTRK3, NUPR1, OLFML3, OMD, OMG, OSBPL6, PCDH9, PCOLCE, PCOLCE2, PCSK1N, PDGFRL, PDK4, PDLIM4, PENK, PERP, PFN2, PI16, PIEZO2, PIGR, PLA2G2A, PLAC9, PLAT, PLBD1, PLCG2, PLD3, PLN, PLPP3, PLS3, PLTP, PLXDC2, PMP22, PODN, PPP1R14A, PRDX5, PRELP, PREX2, PRG4, PRRX1, PRSS23, PSAP, PTGDS, PTPN13, PXDN, RAMP2, RARRES1, RARRES2, RASSF4, RASSF9, RCAN2, RERGL, RGS5, RND3, RSPO3, S100A4, SAMD5, SCARA5, SCGB1A1, SCGB3A1, SCN7A, SELENOP, SEMA3D, SERPINE1, SERPINF1, SERPING1, SFRP1, SFRP2, SFRP4, SFTPD, SHISA3, SLC40A1, SLC4A4, SLIT2, SLPI, SNCG, SOCS3, SOD3, SOX11, SOX9, SPARCL1, SPINK1, SPON2, SPRY1, SRPX, SSPN, STEAP4, SULF1, SVEP1, SYNPO2, TACSTD2, TAGLN, TBX2, TBX3, TCF21, TCIM, TFPI, TGFBI, TGM2, TIMP1, TIMP2, TIMP3, TINAGL1, TM4SF1, TMEM176A, TMEM176B, TMEM231, TMT1A, TNFAIP2, TNFAIP6, TNFRSF12A, TNFSF10, TNNT2, TNXB, TPM1, TPM2, TSC22D1, TSPO, TXN, VAMP5, VAT1, VEGFA, VEGFD, VIM, WFDC1, WIF1, WNT2, WWTR1

Column: mmc2.xlsx-Supp_table_6-Supplementary_table_6_DEG_between_immature_endothelial_cells_vs_the_rest_of_endothelial_cells
Genes (59): A2M, ADGRE5, ADGRF5, ADGRG1, ADGRL4, ANKRD28, APLNR, ARHGAP18, ARHGDIB, BCAM, BTNL9, C11orf96, C1orf54, CCDC85B, CD200, CD34, CD74, CD93, CEMIP2, COL15A1, COL4A1, COL4A2, DGKH, ESAM, FAM167B, FCN3, HLA-DPA1, HLA-DRA, HLA-DRB1, IL3RA, IL7R, INSR, ITGA6, LPAR6, MCF2L, MLEC, NOSTRIN, NOTCH4, OLFML2A, PCDH17, PDGFB, PLCB1, PLVAP, POSTN, PTPRK, RAPGEF4, RDX, RFLNB, RGCC, SCGB3A2, SFTPB, SGK1, SPARC, SPARCL1, TCIM, TMEM88, TSC22D1, TSPAN13, VWA1

Column: mmc2.xlsx-Supp_table_9-Supplementary_table_9_Antibodies_and_experimental_conditions_used_for_this_study
Genes (6): CALCA, CAPS, CEACAM6, GRP, LPCAT1, SPINK1
